Paper: PMC9513665
Gene lists read by software from the paper's tables and supplementary files (Rummagene). Names were converted to human gene symbols, whatever the organism studied; row order is not kept.

Column: supplementary_table_1.xlsx-DTC_SNPs_from_literature-Supplementary_table_S1_List_of_SNPs_associated_to_DTC_in_different_world_populations_p_0_05
Caption: Supplementary table S1. List of SNPs associated to DTC in different world populations (p<0.05)
Genes (55): NFKB1, MUTYH, ITGB2, BRAF, CYP1A1, BIRC5, HABP2, TLR10, ESR1, ERBB2, IL32, HRAS, CYP24A1, IL18R1, MSH3, OSMR, WWOX, TPO, AXIN2, IL27, CCND1, MET, FAS, P2RX7, GPX3, FADD, ATM, IL22, GNB3, SPP1, PTPRJ, IL1B, RET, XRCC1, IL1A, TGFB1, PRKDC, POU5F1B, IGFBP3, TP53, CCL5, BRCA1, NKX2-1, KRAS, CDH1, IL10, FOXE1, MTHFR, TLR2, IL18, XRCC3, FTO, CAPZB, IL11RA, TERT
